Paper: PMC12533538 (part 2 of 2)
Source: Rummagene, which extracts columns of genes from supplementary tables. Genes are given as human symbols even where the study used another organism, and not in the table's order.

Column: peerj-13-20167-s007.xlsx-Sheet1-Necroptosis
Genes (726): RPL15, CAPZA1, CASP3, RPLP1, ANXA1, SGK1, RPL3, FUNDC1, MIB2, EIF4EBP1, XRCC1, KRT9, TBK1, BBC3, CTSD, SLC25A5, DCD, CASP7, CASP2, KRT5, MIF, ARC, TLR4, IL37, MYCBP, ARHGEF2, VDAC3, TXNIP, TAB3, TANC2, RALBP1, LTBP1, CYLD, MAP1B, TRA2B, PARK7, NR4A1, ERH, CLEC7A, GBE1, COPB2, CREB1, KRT86, RPS25, AURKC, RPS16, HMOX1, TYRO3, CPSF3, UTP11, TNIP3, TCOF1, SRSF10, ACTC1, ACHE, TNIP2, CBL, XRCC5, CEP170, TAX1BP1, TRADD, SERTAD1, DNAJA2, PPP6C, TUBA4A, HNRNPM, NUP214, OPTN, EEF2, PIKFYVE, PRIMPOL, MYO6, CDC37, CAPN2, DPEP1, LARP1, SVIL, TNIP1, SYNCRIP, CDC7, IGF2BP3, CGAS, CHMP2A, RPS4X, ZNF7, COXFA4, NFKB1, BECN1, MLKL, RARG, TCP1, CD274, PYGM, TARDBP, ACTB, FLII, IRF9, TRAF3, RPS29, H2BC12, G3BP2, YWHAE, AURKA, UBAP2, NLRP3, PLEC, CHMP6, SLC25A10, PALMD, PDCD6IP, HELQ, IGF2BP1, CCT8, KRT8, SMN1, ZAN, MVP, JAK1, NINJ1, DNMT1, RPL23, AHRR, STAT4, FTL, PKM, CTSH, NGFR, HIF1A, KIAA1191, PRPS1, CASP10, HOOK1, GOSR1, PYCARD, BIRC3, BDNF, MAPKAPK2, CTSL, IFNGR2, KRT18, SOX17, ANO10, DAPK1, HSPA4, NFKBIA, TICAM1, ADAR, C5, SLC25A37, NUCLEOLIN, TAB2, PNKD, ALOX15, RCN1, TP53, MAPK14, S100A6, RPL23A, IRF3, TRAF2, PTGES3, IL18BP, NFYA, SRSF1, CHMP5, MMP13, CNBP, PREB, PRDX1, SRSF7, AHR, CDK9, TUG1, KRT7, NPM1, CCT6A, RPL28, KRT6A, ZNF217, HSP90AB1, RBM14, RPL39, KLHDC10, HNRNPU, BNIP3L, CTAG2, TUBB6, PABPN1, ZBP1, PTPN6, PPM1B, RARA, MAIP1, SSBP1, UBC, TNFRSF1B, C6, DDX17, LEF1, WDR77, ASIC1, RPS18, DDIT3, GLUD2, MYD88, CCT3, ELAVL1, CERK, DNAJA1, EGR1, ATG5, BMI1, PPP1CB, HGF, MYC, STK38, LMNA, PITPNA, RPL13, IKBKG, JAK2, TMEM263, NFS1, CXCL1, FCGBP, RPL5, SPATA2, RPS20, GLUD1, SFPQ, BID, AIFM1, BNIP3, SFTPA1, SP6, BIRC2, TPM2, LACTB, CHMP4A, S100A10, CALML5, SRSF6, ELP1, PARP1, HNRNPH3, SEC16A, TYK2, SNCA, FAF2, AFP, RPL38, UGDH, TMEM165, TIMM50, TMEM44, COPA, BUB1B, TP63, TNFRSF10B, HSPA5, SIRT5, CLINT1, WRNIP1, CAMK2B, YWHAG, RPL10A, APOOL, PGLYRP1, TNFSF12, FUS, CCT5, CASP4, TNFRSF21, FAP, RPS6, PANX1, RPL34, HMGB1, KRT2, VBP1, IDH2, ADAMTSL4, EEF1A1, FAF1, MAPK8, CPT2, DSTYK, CDK1, RCC2, HEMGN, IKBKE, TNFRSF25, IRAK1, LAMP2, RPL13A, KHDRBS1, VIL1, TUBA1B, UBE2L3, PINK1, HSPBAP1, CALM3, MYO1D, BCL2L1, UBE2H, SRSF3, MEFV, XBP1, LCN2, STAT5B, SRRM2, FIP1L1, PADI4, CHRNA4, PRSS1, MAPT, PCM1, MLF2, STAT3, RNGTT, NFE2L2, ZSCAN20, PKP2, RPS12, RB1, AP2B1, TP53I3, HPRT1, TRAF5, FADD, RPS24, MRPS12, HSP90AA1, AFG3L2, GTF3C3, LRP1, DRD2, CD40LG, AGO2, CTSB, VDAC2, MTX1, SCYL2, IL1A, TRA2A, TNF, UBL4A, TSC2, MYO1B, FASLG, MYL6B, PKP3, ID1, MYH9, AKNA, CAD, SACK1D, SERBP1, RELA, LZTS3, CHTOP, RPS8, SRP14, H2AC12, NOX4, CPSF6, SIRT3, PELI1, ZNF24, CHMP1A, DIABLO, CXCL5, PIK3R3, CLTC, RPL4, SIRPA, H2AC25, SP1, XIAP, DYNLL1, PSMC4, TNFRSF8, VPS4A, MAP1LC3A, EIF2AK2, TLE6, FLNC, SLC25A6, KRT19, AIFM2, SLC25A13, IFNB1, RIPK3, PFKL, BANF1, ATF4, KRT16, CDKN2A, UHRF1, HSPD1, SYVN1, PSMA3, TNRC6B, CD74, NAT2, IFNGR1, PLA2G4A, AHSG, RPL17, AMBRA1, TNNT2, H1-2, GJB1, CHMP7, SOAT1, NSUN2, ZKSCAN4, RBM14-RBM4, GLTP, KL, CALM2, CHMP2B, RPL22, PRMT1, ITPK1, DIRAS3, RPL29, FLOT1, UBE2D3, FKBP1A, ZFP91, TNFAIP3, RPS27, RBMX, ATAD3A, FPR1, PAWR, HSPA1A, POF1B, FNDC4, IQSEC1, H1-10, JAK3, PRKAA2, OPA1, PDLIM7, CADM1, HSPA9, FLT3, CALCOCO2, HNRNPH1, ACVR1B, RIOK1, MAPK3, SRSF9, RPL35, CUL4A, BAX, XRCC6, LRRFIP2, TRIM72, RIPK1, CALM1, SNRPE, RANBP2, SIRT6, NOD2, KRT14, IL32, CDC42, IL33, PLK1, UCHL1, CARD6, RBM25, MPP1, RHOXF2, RPS10, TXN, FAS, SHARPIN, PAK1, UGT1A1, LRRC59, PRPF40A, FERMT1, IPMK, RIGI, NME8, NLRP2, GRK4, MYO1C, CHL1, IFNG, IL24, RPLP2, TAB1, GSK3B, C20orf204, FASN, MTOR, SRC, TNFSF10, LGALS1, EMD, PNN, SIRT2, C9, RNF31, BRAF, RPS23, SKP2, ADRM1, PDIA6, TPM1, AVEN, TRIM24, CPSF2, ESYT2, BCL2, STUB1, THRAP3, TUFM, PPP1R3G, OTUD1, RPL6, PGAM5, ADAM17, XRN2, ZFP36, IFNAR2, METTL3, GPX4, TUBB4B, ATP2A1, G6PD, EGFR, SQSTM1, SRSF4, HSPA1B, YTHDC1, CFLAR, PRKAA1, AREL1, GBA3, SLC16A1, TANK, CASP9, GSN, EIF4B, COPS2, SMN2, SLC30A9, CTSS, KEAP1, CHUK, RPL26, EPAS1, CCL2, GNLY, VIM, PCBP1, FMR1, UBR2, HSPA8, CRTAM, RBCK1, HTRA2, LGALS3, CYBB, RPS3, IDH1, TLR3, MAP3K7, RAD23B, EZH2, MGA, OTULIN, MPRIP, HNRNPL, ALYREF, C7, GSDMD, NUDT21, PABPC1, PDIA4, HNRNPA2B1, CHCHD4, TPM3, CHMP4B, ULK1, DERL1, TUBB4A, IVNS1ABP, RPS17, MTX2, TNFRSF10A, STXBP1, OBI1, MYH14, OTUD4, CAPN7, BCLAF1, TUBA1C, MYL6, KRT10, MYL12A, TGFBR1, FTH1, AIM2, NR1H4, TET2, BAG2, AGFG1, CHMP4C, TWF1, LITAF, HNRNPA1, CALU, MKRN1, KLF6, CEP44, IL4, NFAT5, RPL12, TRAFD1, RPL27, MYO5A, NQO1, EIF2A, ZC3HAV1, HRNR, STAT5A, CASP1, ATP5F1C, KRT1, RPS26, RPL11, TRPM7, TRAF6, PLEKHA5, S100A4, UVRAG, RAI14, FNDC5, ESR2, TPM4, BRAP, NLRP7, STAT6, H1-5, JUN, GSK3A, RPS14, LIMCH1, USP21, RPS27L, LTBR, RPL9, FLOT2, STING1, TRIP6, ZNF146, CASP6, ANGPT2, PGAM4, DDX5, IFNAR1, RPS13, NRIP1, SLC39A7, HNRNPF, KIF11, MRE11, SPP1, USP22, APC, VCP, TMOD3, TRPC6, OGT, TRIM28, RPL7A, KCTD5, MAPK1, TNFRSF1A, ATXN2L, GCC2, RPS19, ZNF391, CCNT1, GJA1, PRKN, NINJ2, MERTK, IDO1, IAH1, BRD4, AXL, STAT2, PPID, HPSE, BAP1, SLC25A1, NAT1, PTEN, CASP8, DDX3X, AP2S1, RIPK2, RFWD3, SF1, DNM1L, YBX1, CUL3, PRPF8, CDC42BPG, SNRPF, GSDME, EIF2AK3, PPIA, IKBKB, AKAP8L, RPL7, GOLGA3, PPP1R12C

Column: peerj-13-20167-s007.xlsx-Sheet1-Pyrotosis
Genes (50): IL1B, CHMP4C, HMGB1, WFDC12, CHMP6, CHMP4B, NOD1, AIM2, NLRP1, BAX, CASP8, IRF1, PLA2G2A, TP53, CHMP3, GSDMD, CASP1, CYCS, GSDMC, PRKACA, NLRP7, CHMP4A, CHMP2A, TIRAP, IRF2, NLRC4, ELANE, NOD2, PJVK, GZMB, CASP9, GSDMA, CASP3, CASP5, CASP6, NLRP3, NLRP2, PLCG1, CHMP7, GSDME, CASP4, TNF, GSDMB, TP63, NLRP6, CHMP2B, GPX4, IL18, IL6, PYCARD

Column: peerj-13-20167-s007.xlsx-Sheet1-Mpt
Genes (214): EGFR, RECQL, CYP2E1, BMPR1A, AKR1B1, MTR, SOD1, C1QBP, TXNRD1, NOS1, TSPO, AKT1, RAD50, DNM1L, NTHL1, IFNA1, PCNA, BAX, GSTM1, APAF1, SERPIND1, ALOX5, MAPK3, DIABLO, PLA2G4A, ALDH2, BAD, SLC25A26, HK2, PGR, NFS1, ERBB2, CDKN1A, SLC25A6, TXN, POMC, DYNLT1, ALB, CCDC47, GSTT1, JAK2, NCLN, GSR, IL2RB, PEX19, F3, MOCS3, PLA2G6, CD200, BCL10, PEX13, LDLR, CSN3, CYP1A1, SLC6A2, SUOX, PEX2, CD44, GPR17, BDNF, MTARC2, ATG5, ANXA5, SELE, PRKCA, IL2, LYRM4, SRD5A1, CS, MOCS1, VIM, CAPN10, ADH5, CAT, NFKB1, PARP4, PNPLA8, CSN1S1, SEC61G, BRCA2, CHUK, RHD, SEC61B, TRAF2, MAP3K14, PTAFR, IKBKB, CCL26, MAPK8, TP53, PRL, GSTM3, AGTR1, BID, FAS, SLC25A3, MLH1, PTEN, PEX11B, GPHN, F2, MRE11, PARP1, TNF, CRYAB, IFNG, MDM4, ERCC2, IL1A, PLA2G2A, CHEK2, BCL2, CASP8, CCND1, MMP9, HTT, WDR83OS, SLC25A17, ABCD1, NDUFS4, RAB5IF, TRPS1, HGF, DNAH8, HEBP2, CYP2C19, PPID, TMEM127, SRD5A2, NOS3, TH, COQ9, IL13, ADH1B, AIFM1, TRPA1, IL6, SLC25A24, TMCO1, PEX26, VDAC1, CASP3, NBN, ATP5IF1, GSK3B, CDKN1B, MT3, LEP, RB1, CDKN3, XRCC1, CAST, OGDH, F10, UCP1, CYP2D6, APP, WWOX, TLR2, PRDX5, ATM, NOMO2, NOS2, NOMO3, PEX16, FIS1, SEC61A1, FASLG, MFN2, SRD5A3, HTR2A, SNCA, TNFSF10, HMMR, GPX1, CYP1A2, SDHB, ADH1C, TMEM147, SLC5A7, PPIF, NOMO1, BCL2L1, P2RX7, DRD2, FADD, NAT2, CYCS, OPRM1, SLC6A3, C11orf65, IL10, CASP9, PEX11A, XRCC3, PTGS1, ABCD3, HMOX1, SLC25A4, MOCS2, TRPM2, XDH, F5, PALB2, MAPK14, MAX, IL1B, NOX5, NFKBIA, CDKN2A, MAPK1, PITPNM1, RUNX1, FH

Column: peerj-13-20167-s007.xlsx-Sheet1-Ferroptosis
Genes (1018): ATP5F1B, DNAJC9, ANKHD1, STEAP3, AVP, CP, APOC1, NFS1, H2AC1, ACSL5, NLRP3, CREB1, H1-1, SYVN1, TTC7B, NEDD4, AR, HTR2B, SNAP29, GRN, KRT6B, H1-5, RPSA, HCRT, SNAI2, ADSS2, DDR2, CTNNB1, ALOX15, GSS, RPS15, CEP290, SELENOP, SOD2, CSRP2, LRP8, GCLC, RBBP4, FASTKD4, SOCS2, NDUFS7, CTH, FCN3, ASXL1, MPO, DNAJC12, REST, GPX4, PCSK6, BSG, ERCC6, PNO1, RPS10, BAMBI, FHL2, GPD2, KEAP1, TRIM11, PEDS1, DIAPH3, ALAS2, HTR1D, PRKCB, MCM5, HNF4A, CD44, ANO6, DNAJA2, COMMD10, ACTB, CD36, METTL3, DCAF8, NAT10, HECW1, AIM2, PCNA, ZC3H13, OGDH, PAQR3, MAPK8, EIF3H, DCD, DNAJC7, EP300, TNPO1, COPG1, SOD1, APP, GNAS, TFCP2L1, TUBA4B, RPL11, KAT2A, STUB1, RUFY1, PGAM1, WDR5, TALDO1, NOX4, MDH1, PRRX2, LPIN1, SAT1, HMGCL, NCOA4, JUN, TUBA1A, ARHGAP6, LMNB1, SCD, CFL1, RPS3, SRSF8, MUC16, ZNF350, PFN2, VIM, KRT5, ABCF3, LPIN3, MUC20, ACTBL2, PEBP1, RACK1, MALT1, ZDHHC8, OTUD6A, DLX2, HMGB3, CHEK2, RPL24, TTBK2, TRIM26, PDIA6, CASP6, LONP1, IRF1, HSP90AA1, CPLX2, FOXO1, ACTC1, TXN, HIVEP3, HSDL2, FPR2, CHMP6, FABP1, SOX15, ACSL3, CDKN1A, CDH4, CTSB, TYRO3, ARCN1, CXCR4, VAPB, P4HA1, NPM1, MEX3A, ITCH, ACTR2, BNIP3, TUG1, PRPF8, SNRPA1, EIF2AK3, H2BC12, CST1, RPL38, PLA2G6, TRPV4, CALCOCO2, FOXA2, EIF5, STAT3, RTL1, CHAC1, ASAH2, PHB1, TRPV1, EHHADH, FOSL2, ABCC5, PGD, OTUD5, CYB5R1, LGALS3, ERH, EMP1, VDAC3, PLXNB2, HSP90B1, SHC1, HNRNPA1, MYEOV, CUL9, CISD1, GABARAPL1, RB1CC1, SPINK2, CDK1, CLTB, FOXC1, ZEB1, ACTR1B, SPHK1, NOL10, CCT5, BMAL1, CEBPA, SP1, TBCA, RPLP0, CASP8, RBMX, PCDH20, HNRNPD, MBOAT7, RBM15, RBMS1, FUNDC1, RPL7A, RPS12, EIF4H, ALOX12B, TRIM21, USP44, MARCHF6, KRT19, COXFA4, SMG9, IBA57, ATF6, VDAC2, SNCA, CDH2, PANX1, FOXN4, YME1L1, YTHDF1, UBC, SLC2A12, POLR2B, STC2, SLC1A5, UBE2N, C1QL3, HMGCR, TIGAR, LTF, CDC25A, CAV1, MIF, FOXK1, HECTD3, NACA, TXNIP, CELF2, G3BP1, USP14, EIF4A1, MYO9B, MAPT, YTHDC1, CSTA, HP, ALG3, TUBB4A, CNTNAP4, NOTCH2, STOML2, C1QBP, NAP1L1, NADK, PCMT1, YTHDC2, SQSTM1, CDCA7, PRC1, HSPA8, KDM3B, TPM3, MGST1, AURKA, ANXA5, IFNG, C1QTNF6, STEAP1, ISCA2, ANXA3, EMC2, ALDH1L1, PCBP3, CYP24A1, MUC1, PSME1, CUL4A, COPZ1, SF3B1, KRT1, ID3, ATG7, GPI, DECR1, MERTK, GOT1, EPHA2, FAT1, CYLD, SERPINF1, CD59, UBE2O, AGPS, MAFG, YAP1, FDX1, FSCN1, UBE2J2, ITGB5, PCDH7, NSUN5, TFRC, PDSS2, GLS2, AKR1C2, H2AC21, YBX1, MT1G, DAZAP1, HAMP, ETFA, MDH2, PM20D1, SND1, TXNL1, ANXA1, TRIB3, SNRPB, NFE2L2, CCT4, IGF2BP3, ATM, ANP32B, TUBA1B, MAP1LC3B, EZH2, SLC31A1, COX5B, UBE2C, EGLN1, BNIP3L, HCAR1, KIAA1614, UBE2L3, INSR, SLC38A1, TLR4, HILPDA, MAP1LC3C, CNBP, ANXA4, CDKN2A, CRYAB, KBTBD3, TNFRSF19, PSAP, KDM4A, COX4I1, SQOR, KLF2, UBR2, LDHA, RBM10, HSPB1, BACH1, PRKAA1, HNRNPC, WDR76, LCN2, ATP5MC3, CDK14, YWHAZ, CX3CL1, ANP32A, HADHA, SH3BGRL3, POU6F1, TPM1, JAM3, GSK3B, ARG2, TRIM59, SLC47A1, ATG16L1, RPS27A, PLA2G4A, NQO1, PYM1, OGT, NPEPPS, HNRNPA3, IDO1, SPARC, PDCD1, PPARGC1A, PFDN6, KAT5, G6PD, GATA3, PKN2, CAD, ENO2, FZD7, SPRR1A, SREBF1, LIFR, CARS1, EPAS1, GPX2, CCT8, METTL17, FOXI2, YY1, ADAM15, PIR, HNRNPM, BEX1, RAB13, ETV4, TGFB2, IREB2, NKAP, MAL2, SLC25A31, TRPM7, TXNRD1, NLRP7, LPCAT3, USP10, ME1, KRT6A, ABCC1, ALB, TRIM54, MTCH1, SPAST, RBX1, ARPC1A, CS, MBTPS1, ACSL6, ST3GAL5, SELENOK, ADCY10, RPL7, HCFC1, PFKFB3, IGF2BP1, PLTP, APEX1, DECR2, TAF15, BAP1, POLQ, FTH1, SPTLC1, XBP1, CTSE, CISD2, SPC25, MIOX, PROM2, AHCY, TNFSF11, SIAH2, TEX264, SNRPD1, ID1, RUFY3, QSOX1, SERPINB12, H1-10, MMP2, FBXW7, ALYREF, PROK2, ALDH3A2, SEC24B, USP35, UTP11, METTL16, USP11, HADHB, ARMC5, HIF1A, CYGB, XRCC5, TES, FBLN1, HLF, FOXK2, POLR2E, YWHAG, KRT9, PRDX2, PYCR1, CIRBP, ADORA2A, CAPG, FGF21, ACSL4, PKM, CDO1, KDM1A, PCDHB14, SCARA5, CTSZ, TPM4, ATF2, LDHB, TIMP2, LASP1, RPS23, BTN3A1, DUOX1, SQLE, RPS6KB2, HUWE1, ITGA6, CPEB4, SLC27A5, HJURP, SHH, KSR2, PRDX6, MELTF, HNRNPL, LPIN2, HDLBP, SIRT1, CCT6A, EFTUD2, ACACA, GALNT14, EEF1A1, PLAUR, HELLS, CEACAM5, NAMPT, HCFC2, LTBR, TAGLN, SIRT6, STYK1, CENPF, DHODH, FTMT, BRAF, SMARCB1, SHARPIN, SLC38A5, PRMT5, ELOB, PDIA4, AIFM1, ABCB10, LANCL2, H1-3, PDP2, PSMA1, CPS1, PDE10A, DPP4, RPL8, RPS4X, PRNP, TET2, GCH1, COPB2, OTUB1, LTBP4, COPB1, SENP1, YTHDF3, EFEMP1, RNF182, ITIH3, PCBP2, SLC7A11, PGRMC1, HSPA5, METTL14, CIAO1, MTOR, RUVBL1, UFL1, FFAR2, PLIN2, ABCA4, SKP2, FKBP3, HK2, PDGFRB, RCN2, VIRMA, TFR2, NFE2L1, DKK1, SNRPA, GRK4, CCT3, CRIM1, GSTZ1, MDM4, ALDH1A1, TCEA1, FANCD2, COQ2, GDPD5, RSL1D1, ATIC, ACSF2, PARL, SEMA5A, CBS, IGF2BP2, ATP6V1E1, NET1, KLHDC2, NF2, RPL26, PARK7, FKBP2, MYCN, C19orf12, PRMT9, BGN, CASP2, XRCC6, WWTR1, TF, LAMTOR5, TPD52L2, COPE, DPYSL2, BRD4, KRT16, PGAM5, WBP11, UBE2G2, RIPK1, CCL5, ATP5F1A, SNU13, HIPK3, HDAC10, GCN1, FTL, KPNB1, SMC3, IRF8, ERBB2, AIFM2, RPS2, TMED10, FARSB, GSDMD, ALDOA, RNF113A, KRT18, DNMT1, C8orf76, FABP4, EGFR, H1-2, USF2, MAT2A, AMBRA1, BNC1, NEDD4L, MAP3K5, S100A4, TRIM3, TRIM36, CFTR, PSMD8, SNRPD2, PDIA3, FGFR4, PHGDH, IL4I1, SUMO1, FLT3, GNB1, KRT17, CHPF, ACO1, GNB3, PRKAA2, HSPG2, TMED8, ULK1, FOXI3, NDFIP1, SSBP1, IL1B, SLC35F2, ATL1, UCHL3, BIRC5, GOLGA4, ATF4, MAGED2, PGK1, CTNND1, MAP1LC3A, DNAJA1, AKR1C1, TAX1BP1, TGFBR1, IGFBP7, SPP1, H1-4, YWHAB, KHDRBS1, KPNA2, TGFB1, SLC11A2, SERF2, EEF2, HACE1, TBK1, STING1, SMARCA4, TYMS, MYH16, ABRAXAS2, IKBKG, FHOD1, RHOT1, PRMT7, ESR1, TECR, SF3B2, ECH1, FASN, CHMP1A, ALKBH5, FDFT1, MYOF, HMGB1, GFRA1, NAP1L5, RPS7, TIMP1, PRMT3, CD82, TP53, RPL5, FXN, ELAVL1, MYL12A, NR1H4, YWHAE, MSRB3, RPLP2, ELOC, UBE2D2, MRPL19, SLC39A8, KRT14, ZNF8, POR, NOLC1, ZRANB1, ALDH7A1, NGLY1, GPX1, DUT, ANXA2, CST4, HSPA9, SLC27A4, OTUD1, SLC25A13, CBX3, HMOX1, USP3, EWSR1, RB1, GCLM, PRKCSH, NOX1, YY2, CIAO2A, RETREG1, HAT1, COX7A1, MYL6B, UCHL5, RPL30, MITD1, CISD3, NLRP2, FADS2, HRNR, CBX5, FBXO31, TNFAIP3, FGF4, GOLPH3, PINK1, SLC11A1, SLC39A7, SOCS1, SIGLEC9, G0S2, DUSP26, UBE2K, ACOT7, NNT, SLC3A2, IL6, PTGS2, DNAJB6, CDC42, VAPA, AKT1, RPA3, KRT2, NGB, KLF11, DLST, TFAP2A, IDH2, PDCD10, STK11, GABPB1, FMR1, CCDC124, RPL10, DLD, SETD7, NTRK1, SPI1, TRPM4, ZSCAN25, ZDHHC16, KRAS, ALDH1A3, LACTB, KDM5C, LRFN5, MYC, TRIM69, SELENBP1, GSTP1, SPCS2, RPS3A, YTHDF2, ASXL2, STOM, GSTM3, CERS6, ZFP36, NFKB1, RUVBL2, LCP2, CD276, VCP, SLC25A10, CKB, SNRPF, PPIF, MDM2, ASCL4, GPM6A, FH, H2AX, MYH10, SLC39A14, RPL15, MAPK1, SAT2, PPARA, ALDH1L2, DDB1, FXYD6, USP7, RPS6, NSUN2, MAD2L2, SOX2, RPL34, PTBP1, RELA, SLIRP, KLB, KPRP, WTAP, SPTBN2, UBA1, ATG5, AHCYL1, BCAR3, LRPPRC, CYBB, PRDX1, HPCAL1, RBBP7, ALOX5, CHMP5, AKAP1, ABCB6, ITGB8, SLC12A5, SLC6A14, SRSF2, RPL36A, SLC40A1, CASK, ACVR1B, HDDC3, POLE2, UHRF1, PSEN1, PROX1, MYH9, PCBP1, CA9, BANF1, AKR1C3, PDK4, BCAP31, PCSK9, UCHL1, LTBP2, RPS13, RPL13A, PTEN, ALOX15B, TRIM46, MAP4, PIM1, SESN2, CUL4B, IDH1, TMEM164, MMD, SGK2, UBE2D3, TRIM28, SCGB1D2, CD274, BCAT2, TBC1D5, ADIPOR1, AMER1, APOL3, STC1, ALOX12, FGFR1, TRIM7, RNF31, TNF, ANKRD1, DHCR7, GJA1, PHKG2, CRY1, COPG2, TRIM6, MEN1, HMGCS1, HNRNPA2B1, ATF3, KLF15, MCU, GPX3, LAMP2, ACSL1, KRT10, NAP1L4, FAM120A, DPEP1, LGALS1, VDAC1, MEF2C, NUPR1, ACADSB, MPHOSPH10, DPP9, FXR1, FUS, POU2F2, RPA2, HMGN1, H4C1, DDIT4, PLXNA4, ENO1, SNRPC, NFKBIA, SLAMF8, COPA, LGMN, DHX9, BECN1, RUNX3, MFGE8, SETDB1, GUCY1A1, ANO1, SIRT3, ERVW-1, ISYNA1, GGT1

Column: peerj-13-20167-s007.xlsx-Sheet1-Immunogenic_cell_death
Genes (1796): CD58, CASP9, FPR1, CXCR2, GNLY, CREB1, ENG, SLC30A8, NUDCD1, COL3A1, NES, TSHR, ELOF1, F11R, TH, JPH4, NANOG, DDR1, ECI2, CGB5, GDF15, GLI2, TNFRSF11B, IFNB1, HMGA2, ELANE, WNT2, NUCB1, TSPAN15, HDAC5, SDC4, PDX1, SCG5, B2M, CASP3, STMN1, RNF17, CIITA, IL1B, TLR8, M6PR, RAB38, EDNRA, GBA1, KLK7, NEUROD1, FABP12, CACYBP, ALPP, MYCN, CWC27, IL12B, MAN2A1, RPLP0, CEMP1, CD44, MAGEA3, KLK6, PPIA, TTF2, YES1, PVALB, B4GALT1, HHLA2, OGDH, MS4A2, CDH1, NECTIN1, DPP4, HSPA1L, TNFSF11, UPK1A, LILRB1, TAT, MAGEC1, HLA-DRB3, SAMHD1, HSPA14, USP18, ERVW-1, FIBCD1, DUSP5, TRB, KCNH1, CRPPA, IMMT, PRLR, SIX1, OLIG1, TLR3, CD276, UCN, TSPO, LTBP1, IL13RA2, TIMP3, PHF20, PA2G4, CD80, EIF2AK4, LRP1, ARHGAP45, TBCE, TPI1, AGR2, SLC6A3, PLG, STING1, GALT, CD79B, KCNH2, IRF1, CCL28, VAMP7, FAS, ARHGAP11A, MAGEA10, FCGR3B, GAST, MUC2, PPARA, HRAS, PTTG1, MTR, MAGEC2, TLR1, ELAVL3, C11orf65, EDN3, TBK1, NFE2L2, ZBP1, DHX9, LAMP1, BIRC7, PPHLN1, IGBP1, NTRK2, THBS2, THY1, GP6, VDR, COL4A3, EGR1, PPP2CB, PTPRN, SERPINB4, STK11, HMGB1, INHBA, CHAT, VCAM1, NUP210, HSPH1, MUC6, GRAP2, UAP1, IDO1, THBD, SLC6A2, BSG, PIK3C2B, SPINK1, HGF, TSPYL2, JUN, CCND1, FGF20, VIM, IL9, FBL, MPIG6B, RGS1, TCL1A, KRT1, NGF, CDKN3, XRCC6, BID, PSAP, COL4A5, NARS1, YTHDF2, EGF, OIP5, HLA-C, CDK6, SNRPG, NPTN, LSM2, RLN1, ANXA1, RPA1, DNASE1, LAMA2, ADAR, YBX1, CXCR5, C3, RPE65, NFKBIA, TMEM31, TALDO1, CD274, GAS6, CDX2, RET, CD59, NLRC5, ZNF750, CCL5, CR2, EMCN, P2RX7, KIF21A, F9, NOD2, MTIF2, CSNK2A1, FLNB, SETDB1, PABPN1, IGFBP2, ARG1, FCN2, MRC1, CETP, MYOM2, ITPR1, GOLM1, ALCAM, MIF, WNK2, RAD52, YBX3, KCNJ6, PAK2, CNTN2, CCL18, MSR1, ZNF638, CD74, APOH, CXCR3, SPAG9, VIPR1, RHBG, MSTN, IL2, NOX4, SYT2, DYSF, MAGEB2, SELPLG, CRYAA, CLEC9A, BPIFA1, MR1, NUB1, ITGB1, DEFA1, SLC9A3, DCN, PSME3, MIA, LGALS3BP, ULBP1, FGF4, MYD88, FGFR3, CD68, MMP13, MUC21, TRPM8, IL5, RPLP2, DNAH8, PITX3, CD34, NLRP3, BCL2L1, PALLD, STEAP1, CD83, P4HB, CA9, TOP2A, ALB, PPP2R5C, SULT2B1, RPL3, RCVRN, CANX, UCHL1, HLA-DMA, MSN, BRAP, CD8A, SEPTIN1, ANAPC4, USH1C, CD70, STT3B, CEACAM8, SP3, SLC7A5, NFKB1, BMP3, S100A1, ISG20, MAGEA6, HOXB7, GSN, CTAG1A, CCR4, MGAT5, FAP, BIRC3, SUCLA2, HSPA2, STAT6, F2, CDH3, ABCC1, ALOX12, SMTN, SELE, GALNT13, SART3, PLAAT3, C1QBP, A1BG, EDN2, CR1, RIOK1, RTN4R, ICAM1, EIF2AK2, SOX9, PROS1, RAMP1, EED, MAPT, PRPF31, GYPB, CPA6, HMGB2, PLA2G6, NLRX1, NTRK3, OLR1, RBM5, MC1R, NEDD9, HSPD1, MMS22L, GBA3, KMT2E, C12orf57, NPM1, MAPK1, TACSTD2, COPG2, VSTM1, CD40LG, STIP1, CDKN1A, ADAMTSL1, MAGEA9, SLC9A1, LITAF, MYH14, SOX1, HMGB3, SCP2, AGER, EGR2, RUNX3, CALM2, MYC, CXCL9, GFAP, PRKCB, TRAPPC1, BTN3A2, CD3E, NCAPG, PTPRT, GLA, BCAP31, CSF1R, CEACAM1, CASP7, DLD, PTPN3, LMLN, CDC42EP1, CHRM1, G6PC2, CTCF, ARSH, PLAT, RAB17, ROCK1, CCR5, CD226, GCG, CERS5, YWHAB, MEAF6, RSF1, MAP2, GC, MAP3K14, EPRS1, PAK5, HSP90AA1, GZMA, CD14, SPAG6, SOCS3, MMP3, TPD52, TGFB1, TRIM28, MAGEA1, CTSS, IL21, CALM1, FABP7, HAUS8, AIMP1, TTR, FCGR2C, FGA, CEACAM3, SEMA3A, MSH3, BTK, CHRNA1, TBXT, KCTD3, HEXB, ATRX, EIF4EBP1, VAMP1, CEACAM6, BRCA1, PAG1, SOX3, MYLK, TNKS2, MIA3, OLFM4, OGFR, FHIT, CDK4, PIDD1, TNFRSF11A, PGD, CCDC62, BIK, COMP, PTGER3, HORMAD2, MX1, EPHB2, TSC1, PDHX, ID3, CCKBR, GPI, HLA-DOB, PRPH2, LIPA, ROR1, PDIA3, APOBEC3B, ZP1, KRT19, MMP2, CD79A, HPSE, CEP85L, PPP1CA, HMGCR, PPBP, RNF167, KDM5C, CHRM3, AURKA, CXCR4, CD69, UTP14A, WFDC12, HAVCR2, KDM5D, DDAH1, S100A12, PPP3R1, MYO5A, RHEB, HLA-G, CXCL10, MELTF, SHBG, FAH, BCL6, MAN2B1, IL13, ANKRD13A, COL7A1, TPBG, FGF1, APOB, RNPC3, PASD1, XCL1, BPI, HLA-DMB, IL23R, HLA-DPB1, ANKRD36B, LACTB, CDK9, FUT4, STAT5A, BECN1, LGALS8, ADORA1, TREX1, DCAF6, TSPY1, CAMK2G, UPF1, NCR1, NPR2, FCER2, MME, RB1, HLA-B, CTAG2, RBPJ, ROM1, CD1C, MYO1E, ECM1, PIWIL3, LEMD1, STUB1, IL33, HTR2C, MCL1, GPT, CD27, AREG, SF3B1, SAA4, AHR, ACKR2, SPP1, ZMYM2, ROPN1, ASPG, ITGAX, MYO1A, ABCG2, NRAS, CTSL, BGLAP, ADAM17, MDH2, PDGFB, TNFRSF10C, SRC, RLIM, ZNF608, NAGA, TRIM21, TACC1, DBH, TNFSF9, CFP, LIG4, SSX1, MS4A1, ADAMTS5, PSMB9, PF4, CCT8, KIR2DL3, COL2A1, CD1A, MAGEA4, EEF1D, CCL7, F10, TYR, MOK, TUBB4B, EEF2, SMPX, GJA1, KNG1, CCR2, NOX1, CD2, GATAD2A, WT1, PHB1, CAGE1, ATR, P3H4, MPZ, TNFRSF1A, SLC16A1, MYO7A, MMP11, CXADR, CCL19, SELL, HBG1, CHRM2, CFI, PSMD4, HSPB2, MTPN, CUL4B, ST6GALNAC1, ZRSR2, CXCL1, TNFRSF10A, MAP1A, LEP, PNP, HMHB1, HLA-DQA2, IDO2, EIF1AD, LAMC1, RPS27A, MOG, THBS1, TLR5, GAD1, EGFR, NOTCH4, SELENOP, ITGA2B, AMBP, ITGB2, APOBEC3A, IFIT2, ANPEP, TNNI3, BAGE, DSE, HMMR, MYO1B, TSC2, USP8, TRA, PDZD8, CAT, TUBB, ACO2, SSB, GP2, EN1, MYH7B, MMP9, CCR7, ALK, ABCC11, ICAM2, PRDM10, PDCD1, UBC, FUT8, ROS1, PHF3, MUC4, SLAMF7, CFH, NUMB, SCAF11, RELA, CACNA1A, FGFR4, RIPK4, ALG1, LY96, MICB, LY75, FAT3, OPA1, EPO, GBA2, PTPRK, FKBP5, RNASE1, CFLAR, ARHGAP24, CMKLR1, GPC3, FANCD2, IL17F, HINT1, CYP1A1, CASP1, POGLUT2, SERPINA1, EIF2AK3, CHEK2, FN1, CDK1, MYH9, SPA17, EPCAM, FYN, RHCE, TGIF1, AKAP4, H2BC21, GLCE, TSLP, UIMC1, ABHD16A, SLC2A4, ATAD3A, CABYR, TP53BP2, BCAS3, IL17C, CYCS, BMP4, MVP, HSPA4, ACKR1, TPO, FOLR1, ERO1A, PSMB8, IL17A, GNAS, NEFM, APP, PCNA, HSPG2, IL15, CTSH, GLP1R, RRP7A, ASF1A, IFNAR1, MGAT3, STX4, IFNA1, HDAC9, CNBP, IL2RB, FOLH1, NUMA1, PSMC5, ZMYND8, PRAME, MLANA, CSN3, IRAK4, ITGB3, LRP1B, GAA, RECK, LDHB, SOD1, ENTR1, KRAS, MANBA, NPY, IFITM3, PRELP, NOS2, CEACAM5, CCL25, ACVR2A, MAPK8, IVNS1ABP, PIK3R1, MAPK3, BMI1, CSDE1, LGALS4, GATA2, GBP2, XYLT1, CD99, CD38, APOBEC3F, TNFSF10, ACP3, HLA-DRB4, JAK2, KIF2B, ARRB1, NF2, FBXO39, GUCY2C, PSIP1, RARS1, ARID1A, OTUD7B, RHOF, STAB2, FGFR2, AFF1, SERPINB7, KTN1, IL18R1, MYO5C, CFHR5, PRKG1, CENPB, HSPA6, ING1, HSPA1A, ALDH4A1, PTX3, PPP1R3A, AIMP2, DDX3Y, MYO9B, N4BP1, NGFR, CD200, ERBB3, APC, EXT1, CTNNA1, BCL2, PAEP, CBLIF, STAT2, SH2D1B, PYCARD, PLA2G2A, HTRA1, RPN1, GCLM, ANXA5, HLA-DRB1, FCGR1A, ZNF395, SLC2A3, FNBP1, AUTS2, TAPBP, PLAU, MYL3, CSF2, ADAMTS13, KMT2D, TP63, LTB4R2, SERPINH1, TASOR, CD1E, PTPRO, FLT3, WTAP, CBR1, CGAS, AGFG1, ABCB1, SOX2, OMP, ANXA4, UPF2, TNFRSF4, ADRB2, LRPAP1, ZC3H14, LAMP2, MLXIPL, SOD2, EPS8, FBXO9, KDR, INS, ACRBP, ADM, TRD, CALR3, CD209, NAT1, TNFRSF17, CLIP1, RAC1, BCAT1, PIK3CA, ZNF346, CSF1, CPQ, HLA-A, MYL2, LDHA, HLA-E, NECTIN2, HSPA1B, MPHOSPH10, DPPA2, PSMB10, ANXA3, TLR7, MOGS, TNFSF4, TET1, CCND2, YWHAZ, RAPGEF3, CRYM, NAGK, EPAS1, ADAM10, P2RX5, FGF2, TAF6L, MYOM1, MAGED1, DNMT3A, MBD2, COMT, MAG, C1QA, KLK4, CTLA4, SARM1, CXCL5, CEP290, SNRPN, F2RL1, HSPB1, KCNA4, TICAM1, TGFB2, PON1, NASP, STAT1, MUSK, PON2, TMPRSS3, TENT5D, GYPE, TFRC, PRDX1, PLK4, POU5F1, IL1R1, PGLYRP1, OPN1SW, SDCCAG8, F3, DHFR, CCL20, RACK1, TNFSF13, LILRB2, MRS2, HEPH, CCL22, SAG, ARG2, RAMP3, ARSA, ZFHX3, GPX8, PRPF40A, OSMR, SERPINA6, AKAP3, IAPP, VAMP2, SP1, EMD, IMPDH2, OXA1L, TJP1, SLC6A4, RIPK1, AFP, STS, ERBB4, AKR1B10, ACHE, FGF13, TNFRSF8, MMP14, KLK13, COL5A1, CDK12, ATM, SPTAN1, KDM1A, VTCN1, ADRB1, TSGA10, CFHR3, KLK3, CBLB, UBE2V1, IL4R, BLTP2, TNFRSF9, CTCFL, SART1, ATRIP, GCC2, HLA-DPA1, CXCL2, MGAT1, TDRD6, INSIG1, SLK, CXCL8, SERPINE1, NFATC2, TLR4, GAL, ST13, DCAF12, TSHB, NPHS1, SHC1, MYO6, GDF7, TFF1, MST1, LMOD1, MYO9A, DLAT, STRADA, CBFB, YY1, SIGLEC9, G6PD, FBLN1, EEA1, TLR9, APOA1, PPP2R3B, PIWIL2, CCL16, KLK10, ZP4, CD1D, CGA, PSMB5, BRIP1, INHA, CAV2, IL5RA, CD22, PAH, LIMS1, PPA1, KIR2DL1, CCR6, LGR6, PROM1, GALNT1, FGF5, AHSG, CD247, BRCA2, SLC4A1, C3AR1, CASP8, ANKRD17, PTPN2, IL1A, MYL1, TUBB3, KDM5B, CD177, COTL1, EHF, PLA2G10, HFE, CSN2, PEDS1, CEACAM4, RAMP2, ABCC3, ARPC4, GATA4, MPL, SSX2, IGF2BP2, SLC40A1, NGLY1, MICA, NTF3, SPATA2, CCNB2, IL17RA, CEP83, SCGB2A2, LTF, CD36, CDKN2A, CTSD, HDAC3, AZGP1, HSP90AB1, CD28, DSG3, PPP1R8, INPP5D, MSH6, MDM2, CALCRL, PADI4, AURKC, ANG, PREP, CCR3, PPP1R12C, HABP2, ACTG1, CLDN6, NCSTN, CNR2, IL11, TRMT10C, PTPN11, EDNRB, BOP1, APOBEC3G, GHR, NR5A2, PAX2, SEMA3G, CSN1S1, MFGE8, PLAUR, SKAP2, S100B, RBP3, VEGFA, BIRC5, PRKCZ, PPARG, SLC45A2, SPTB, LMNB2, ANKRD30A, S100A9, ATP2A2, CCL3, STATH, UPK3A, CYP24A1, PARP1, ST14, MAPK14, MBL2, TIRAP, RO60, PSME2, HLA-DQB1, ZNF700, FASLG, DDB1, POLE, ALG8, ITIH4, CD1B, HDAC6, CDCA7, BCR, HLA-DRB5, NEMF, TNNT2, PRKCI, MLKL, TRPS1, CCDC34, IBSP, HLA-DOA, DCLK1, GAGE1, SVEP1, GHRH, PAGE5, USO1, TKT, RHCG, PDGFD, AZU1, RANBP1, FOXP3, CD47, PI3, PRKDC, CD63, CREBBP, HSP90B1, ALG3, PMEL, MSLN, ITGA6, CTSV, CSPG4, NTRK1, DNAJA2, HSD17B12, SAGE1, ABRA, SPAG8, ACE, PRF1, GRN, SMN1, POLD3, SPECC1L, DNAJC2, NPPA, ITGAV, PTGER2, LGALS9, NNAT, TNFRSF10D, GBP5, CD86, ELK3, ULBP3, NAA15, AKR1A1, TSC22D3, RLN2, SIK3, TIMP1, TPH1, USP22, OTOA, MYBPC1, ID1, MAPK12, SOX21, SERPINB3, CYP2A6, HSPA8, FOS, RALA, UGGT1, RBM26, CRHBP, IL2RA, ITGAM, PRG2, MAZ, CRTC1, ACE2, H2AX, SP140, IL23A, CENPA, NOXA1, GAPDH, IL36G, TP53, LMNA, GOLGA4, XDH, MPP1, ZDHHC9, PRDM1, CFB, CCDC68, LY6E, SGO1, REPS2, PRSS3, NELFA, CSNK2A2, RPSA, SLPI, MED6, PLA2G1B, SLC17A5, H3C1, IL33R, ITGAL, GSDME, CD55, HLA-DQB2, CXCL12, ENOPH1, RPL36A-HNRNPH2, IL16, MUTYH, DMD, HYDIN, BAD, KLRK1, EIF2A, KITLG, IL6ST, RARRES2, CYP19A1, TLR2, PTPRN2, JAG2, BARD1, PSCA, SERPINC1, AIRE, SARS1, LEPR, ANO10, HLA-DRA, MTOR, HERPUD1, CHRNA7, PDPN, WRNIP1, INTS13, TGFA, TAF1B, RABEP1, NRG1, PLIN2, TYRP1, SLC18A3, IRF3, STAT3, KRT23, RPL7, MYO5B, SNRPF, H3C14, IL27, CALR, LHCGR, ICAM3, SIM2, TLX1, FGF9, HACL2, TSPAN32, ZG16B, SEC61A1, KLK2, CLPX, EBNA1BP2, SDCBP, LALBA, GANAB, F13A1, PARK7, TIPARP, OSM, CLDN11, GRP, RAB5A, KIF15, MMP1, IDE, LAIR1, S100A6, PMP2, NXF1, C4BPA, GLUD2, LILRB4, CAMP, LDHC, VTN, CD46, IL12A, MIA2, PTS, SMARCA4, GZMB, HIF1A, CCNT1, CPA1, STAT4, UBE2W, IDH1, PPP2CA, TMBIM4, IL3, NEXN, TNFSF8, GUSB, CD52, TTN, GAD2, ISG15, TAP2, HTR3A, DST, ACKR5, STT3A, COL17A1, ITGA4, ICOS, GUCA2A, KRT17, DNAJB7, GSR, TF, CLEC4A, CKM, WFDC2, UPK1B, IL18BP, ULBP2, CCL17, SAFB, MAN2A2, ICOSLG, EPHB4, BIRC2, GIPC1, PMS2, LAG3, APCS, LGALS1, NEK1, BMP2, ENO2, NAT2, CHD4, SARS2, IRF4, ABL1, PFKFB3, TNF, HNRNPDL, CALML4, LSM11, ASTE1, BCHE, CD9, HSPE1, FKRP, KLF4, EPHA2, HELLS, RALBP1, CALB1, ANTXR2, MUC1, TBC1D4, TNFSF18, DSG1, AKR1C3, CCL4, SPAG17, UBE2T, GGCX, PIBF1, GLO1, SCN5A, C5AR1, S100A8, PRPF38B, MBP, PXDN, TET2, SYK, CLU, ELAVL2, CYP1A2, HDLBP, FCAR, RIPK3, PTGS2, CALM3, CTAG1B, HEXIM1, OXT, SPRR2F, DPEP1, IL4, BRAF, ZNF768, NR4A2, DDX43, PLIN1, USP32, ITGB7, ANK2, IL7, LNX1, NPR1, NEU1, MESD, TPT1, CASP5, CTSG, SOX10, SETBP1, MYH8, XK, HLA-DQA1, NOTCH2, EZH2, HMOX1, COPA, CD33, CD160, ELN, PUM3, TNC, MLH1, CGB3, HNRNPL, CD4, MPO, CYP21A2, HYOU1, TNFRSF10B, ST8SIA4, PSG2, CKAP2, LBP, TUSC2, PPIL4, E2F1, BRD4, NUSAP1, ERBB2, XRCC5, OMG, RHAG, CD109, PPARD, CCNA1, RALY, PDCD1LG2, AKT1, TRG, VHL, CALML5, CRYAB, CYB5R3, AMFR, IL6, SPN, TERT, SST, SPAG1, AKAP13, SELP, PSME1, PARD3, SNCA, CALCA, NTN4, PRKCA, ABCA1, CCR10, LGMN, FGFR1, TGM2, IGF1R, ERV3-1, DUSP12, BAK1, NEDD8, TGFBR2, CLDN3, SLC45A3, PDGFRA, HSPA5, CD40, NDUFV3, PTCH1, TMPRSS2, KIT, PCSK9, RFX4, SF1, GUCA2B, MLN, ADCYAP1, FCGR3A, PRDX2, FCGR2B, S100A4, VWF, IL10, ITGA2, XIAP, FCGRT, VSIR, SLC9A2, NFATC1, THSD7A, RNASEH2B, KLF13, AGT, CCR1, MYO1G, TMPRSS15, ADGRG1, SLC7A11, MAN1A1, TNFSF13B, SYNE1, OTC, ABCB5, PLP1, ADA, TMPO, TNFRSF1B, ANXA6, THPO, DNAAF6, SUV39H1, HEXA, ACR, LRWD1, TAP1, ANXA2, ZP3, MRPS26, IGH, EXOSC5, ATF5, NUCLEOLIN, HP, MSMB, CASP6, TRAF6, IFNG, DCT, EIF2S1, FH, PTPN22, MAP1B, AARS1, PTEN, OAS3, RBM14, CCL2, DEPDC1, MKI67, KARS1, CSF3, IL18, PIP, BAX, KRT4, MMP7, NT5E, COL4A4, NR3C2, KPNA2, MAN2C1, JAK1, GAPDHS, NUDT6, GATAD2B, TP73, ITGB4, SLC25A4, SPANXA1, SIRPA, ARSB, TXN, LRP2, AICDA, NR3C1, F2R, UBE3A, BMP7, PRC1, CTNNB1, CP, PRDX5, IGF1, CLEC7A, CD19, FLT3LG, CXCL11, MITF, PVR, CREB3, TTK, C4A, GYPC, VDAC1, SCN4A, VCP, ODC1, RHD, EEF1A1, CLEC12A, LGSN, GBP4, HLA-F, CD81, RIGI, TP53INP1, TREM1, ZP2, ERAP1, ETS1, TIGIT, RNASEH2A, BLZF1, NCOA1, GSK3B, DUSP22, DNAJB1, BRD9, PLA2G7, OGA, CLPP, BCAR3, GCNT2, RHOB, ACOD1, CHGA, PRDX4, ENO1, IL37, GYPA, IL1RAPL2, NR1H2, CAV1, LCP1, PANX1, RPN2, XBP1, ACAN, NCAM1, SEPSECS, LPO, GGH, KRT8, TOM1, DEK, IFNGR1, CALCOCO1, FURIN, CCL21, IGF2R, F5, CRK, MRPL28, TRAF3IP2, PTHLH, GIP, CLEC4D, TNFRSF14, LTA, UGT2B17, EN2, CNP, MSH2, ASS1, FUS, CD207, TUG1, PCMT1, DDX3X, PRTN3, UPK2, S100A7, TUBA1B, ERGIC3, CCL11, SERPINA3, CMTM6, GLB1, BAP1, ELAVL4, GSTO1, BMP6, TG, LBHD1, STARD10, PLOD3, IFNA2, PGK1, F8, CHKA, RNH1, CES1, VIP, AHRR, LOC102724971
